Gene lists read by software from the paper's tables and supplementary files (Rummagene). Names were converted to human gene symbols, whatever the organism studied; row order is not kept.

Genes (17): BRAF, CHD4, MET, SMARCA4, NTRK1, ALK, ATR, ATRX, RAD50, EGFR, ROS1, TSC2, KRAS, AR, RASSF1, BARD1, TP53
Column: biology-14-00506.nxml-Table_1-Gene

Paper: PMC12109156
